Gene lists read by software from the paper's tables and supplementary files (Rummagene). Names were converted to human gene symbols, whatever the organism studied; row order is not kept.

Genes (11): KRT5, KLHL24, KRT14, DST, CD151, JUP, PKP1, DSP, PLEC, EXPH5, TGM5
Column: bjbs-81-13437.nxml-TABLE_3-Gene

Paper: PMC11687224
